Paper: PMC2645789
Gene lists read by software from the paper's tables and supplementary files (Rummagene). Names were converted to human gene symbols, whatever the organism studied; row order is not kept.

Column: v1.xml-Table_I-Ab
Genes (12): CD38 CD40 CD44 CD5 CD80 CD86 CD9 CXCR4 ITGB1 SDC1 SELL SPN
